Paper: PMC4382101
Source: Rummagene, which extracts columns of genes from supplementary tables. Genes are given as human symbols even where the study used another organism, and not in the table's order.

Column: v1.xml-Table_1-DNA_Lesion
Genes (6): FEN1, OGG1, PARP1, PARP2, PCNA, XRCC1

Column: v1.xml-Table_1-Mismatch
Genes (7): ATR, BRCA1, BRCA2, MRC1, PARP1, RAD51, RAD52
